Source: Rummagene, which extracts columns of genes from supplementary tables. Genes are given as human symbols even where the study used another organism, and not in the table's order.

Genes (14): CBX2 AIPL1 RPGRIP1 CDCA4 CDCA3 GUCY2D CDCA2 CDCA7 SPATA7 CRX NUF2 LCA5 RPE65 CDCA5
Column: 41522_2024_566_MOESM1_ESM.pdf-6-CON6

Paper: PMC11496524
